Paper: PMC2628942
Source: Rummagene, which extracts columns of genes from supplementary tables. Genes are given as human symbols even where the study used another organism, and not in the table's order.

Column: 1471-2156-9-89.nxml--Gene
Caption: recombination rate and GC content [35], which potentially could affect polymorphism levels. See Table **6**  Primer sequences and PCR conditionsAKRAPOABCL-2BCL-XBRIP1CAAXCXCR4EPN2KELCHLEPRMBLMICRONGFPKP4PPARGTARTRANSYTH
Genes (10): EPN2, RBM8A, LEPR, CXCR4, PPARG, PKP4, NGF, MBL2, LPA, BRIP1
